Paper: PMC6075738 (part 7 of 18)
Gene lists read by software from the paper's tables and supplementary files (Rummagene). Names were converted to human gene symbols, whatever the organism studied; row order is not kept.

Column: NIHMS977848-supplement-6.xlsx-Pure_Seminomas_to_PureEmbryonal-Unnamed_607
Caption: we defined a ranked series of miRNAs that distinguish seminoma, EC, and other NSGCTs (**Table S5**)
Genes (1935): A4GALT AADAC AARS1 AASS ABCC6 ABCG2 ABHD17B ABHD17C ABTB2 ACBD7 ACHE ACKR3 ACP3 ACR ACSBG2 ACSL6 ACSS3 ACTA1 ACTN4 ACTRT3 ACVR1C ADAD2 ADAMTS16 ADAMTS4 ADAMTS5 ADAMTS9 ADAMTSL1 ADAMTSL2 ADCK2 ADCY5 ADGRA1 ADGRA2 ADGRG2 ADGRG3 ADGRG6 ADGRL2 ADGRL4 ADM2 ADORA1 ADORA2B ADRA1D AFMID AGMAT AGO2 AGO4 AGRN AGT AHCYL1 AIRE AJAP1 AK2 AK4 AKIRIN1 AKNAD1 ALDH1A2 ALDH1B1 ALDH1L1 ALDH3A1 ALDH3A2 ALDOA ALG11 ALOXE3 AMER3 AMMECR1 AMN ANGPT2 ANGPTL2 ANK1 ANK2 ANKRD1 ANKRD35 ANO5 ANTXR1 ANXA1 ANXA8L1 AP1S1 AP2B1 APCDD1L APIP APLN APLNR APOA1 APOA2 APOB APOBEC3D APOBEC3F APOBEC3G AQP10 ARAP3 ARC ARFGEF3 ARFIP1 ARGFX ARHGAP23 ARHGAP8 ARHGDIG ARHGEF16 ARID3B ARL4A ARL4D ARL6IP4 ARL6IP6 ARMC2 ARMCX1 ARRB1 ARRDC3 ARSL ARX AS3MT ASB9 ASL ASNS ASPG ASPHD1 ASS1 ASTN2 ATAD3A ATAD3B ATF1 ATF3 ATG10 ATG4A ATG9B ATOH1 ATP12A ATP1A3 ATP1B2 ATP5MC1 ATP5PD ATP8B1 ATPAF2 ATXN7L1 AURKB B3GAT1 B3GNT5 B3GNT7 B4GALNT2 B9D1 BARHL2 BASP1 BBC3 BCAR1 BCAT1 BCHE BCL11A BCL9L BDKRB2 BDNF BEST4 BEX1 BEX3 BEX5 BFSP2 BGN BHLHE23 BHMT2 BICDL2 BIK BMP2 BMP7 BMPER BMPR1A BNIP3 BRSK2 BTF3 BTNL8 BZW2 C10orf90 C10orf95 C11orf52 C11orf87 C12orf57 C17orf75 C1D C1QL2 C1QTNF12 C1orf21 C1orf210 C1orf226 C6 C6orf132 C6orf141 C7orf57 C9orf85 CA4 CA7 CACHD1 CACNA1F CACNA1H CACNA2D1 CACNG4 CACNG8 CADM1 CADPS CADPS2 CALB1 CALB2 CALCB CALCR CALML5 CALR3 CAMK2N2 CAMKV CAP2 CARD11 CASP6 CASQ1 CATSPERZ CAV1 CAV2 CAVIN3 CAVIN4 CBR3 CBS CCBE1 CCDC116 CCDC134 CCDC141 CCDC160 CCDC17 CCDC172 CCDC22 CCDC28B CCDC60 CCDC68 CCDC80 CCDC81 CCK CCKBR CCL26 CCL28 CCL7 CCN1 CCN2 CCNA1 CCNA2 CCNC CCND1 CCND3 CCNE1 CCNG1 CCNP CD151 CD200 CD24 CD248 CD300LB CD320 CD36 CD70 CD9 CD93 CDA CDC20 CDC42EP5 CDC50B CDC6 CDH1 CDH13 CDH15 CDH26 CDH6 CDHR1 CDIP1 CDK1 CDK14 CDK16 CDK6 CDKL4 CDKN1A CDKN1C CEACAM20 CEL CELF4 CELSR2 CEMIP CEMIP2 CERS4 CETN3 CFAP100 CFAP45 CFAP74 CFAP95 CGN CGNL1 CHAC1 CHAC2 CHADL CHCHD3 CHCHD7 CHD5 CHMP4C CHP2 CHPF CHRM4 CHRM5 CHRNA9 CHRNB3 CHRNE CHST12 CHST13 CHST3 CHST4 CHST7 CHST8 CHST9 CHSY3 CIDEC CIMIP2C CITED4 CKB CKS1B CLC CLCN1 CLCN4 CLCNKB CLDN1 CLDN14 CLDN23 CLDN3 CLDN4 CLDN6 CLDN7 CLDN9 CLEC14A CLEC4G CLGN CLIC1 CLMP CLRN1 CLTB CLU CMBL CMKLR2 CNMD CNN3 CNNM4 CNR2 CNTNAP2 COL10A1 COL12A1 COL15A1 COL16A1 COL18A1 COL1A1 COL1A2 COL21A1 COL25A1 COL26A1 COL28A1 COL3A1 COL5A2 COL6A1 COL6A2 COL7A1 COL9A1 COL9A3 COLEC10 COMMD7 COMTD1 COPZ2 COQ3 CORO2A COX7A1 COX7B COXFA4 CPLX2 CPNE7 CPO CPSF4 CR1L CRABP2 CRB3 CREB3L1 CREB5 CRIPTO CRIPTO3 CRISPLD1 CRMP1 CRYAB CRYBA4 CRYBB1 CRYBB3 CRYBG2 CRYGB CRYGD CRYGN CSDC2 CSH1 CSH2 CSKMT CSRP1 CSRP2 CST1 CTDSPL CTH CTHRC1 CTNNA1 CTNNAL1 CTPS2 CTSE CTSF CTTN CTTNBP2 CUL4B CXADR CXCL8 CXCR1 CYC1 CYGB CYP11A1 CYP24A1 CYP2B6 CYREN CYSRT1 CYTL1 DAB1 DACH1 DACT1 DBNDD1 DCLK1 DCPH1 DCTPP1 DDAH1 DDC DDIT3 DDX10 DDX18 DEK DENND2A DEPDC1 DEPTOR DES DFFA DFFB DGKI DGKK DIAPH3 DIO3 DIRAS3 DISP3 DLAT DLEU7 DLG2 DLGAP2 DLK1 DLL3 DLL4 DLX2 DLX3 DMBX1 DMKN DMRT3 DMRTA1 DMRTB1 DMTN DNAAF11 DNAAF19 DNAH14 DNAJB6 DNAJC12 DNAJC15 DNAJC19 DNASE1L2 DND1 DNMT3A DNMT3B DNMT3L DNTT DOK4 DPPA2 DPPA3 DPPA4 DPYSL3 DPYSL4 DRAXIN DRC8 DRD2 DRD5 DSC3 DSCAML1 DTD1 DTNA DUS1L DUSP15 DUSP26 DUSP4 DUSP5 DUSP8 DUSP9 DUXA DYDC2 DYNC1I1 DYNLT4 DYSF EBF3 ECEL1 ECSCR EDARADD EDN3 EEF1A2 EFCAB10 EFCC1 EFEMP2 EFHD1 EFNA5 EFNB1 EFNB2 EFS EGFL6 EGR4 EHMT2 EIF2B2 EIF5A EIF5AL1 ELF3 ELFN1 ELN ELOVL1 EMC8 EMC9 EMID1 EMP1 EN1 EN2 ENDOU ENO1 ENSA ENTREP1 EPB41L1 EPHA1 EPHA2 EPHA8 EPHB1 EPHX3 EPHX4 EPN3 EPO EPPK1 EPS8 EPS8L2 ERN2 ERRFI1 ESM1 ESPN ESRRB ETV4 EVA1A EVPL EVPLL EXOC3L1 EXT1 EZR F11 F11R F12 F2 F2RL1 F2RL3 F3 F7 FABP4 FABP5 FADS3 FADS6 FAM107A FAM131B FAM149A FAM151A FAM163A FAM163B FAM228A FAM229B FAM3B FAM50A FAM9C FAP FASN FBXL13 FBXL14 FBXO25 FCGBP FCN3 FDPS FDXR FERMT1 FEV FGF1 FGF12 FGF17 FGF19 FGF2 FGF23 FGF4 FGF8 FGFR1 FGFR4 FGL1 FHL1 FIBCD1 FIBIN FIGN FKBP4 FLNC FLRT2 FLVCR1 FMO5 FN1 FNDC11 FOS FOSL1 FOXB1 FOXB2 FOXC2 FOXD1 FOXD3 FOXE1 FOXF2 FOXH1 FOXI2 FOXJ1 FOXM1 FOXO4 FOXP4 FRAT2 FRMPD4 FSCN1 FST FXN FXYD4 FXYD5 FXYD7 FZD5 FZD7 FZD9 G3BP2 G6PC2 G6PC3 GAB4 GABARAPL1 GABRB3 GABRD GABRP GAD2 GADD45A GADD45B GAL GAL3ST4 GALE GALNT18 GALNT3 GALNT5 GALNT7 GALNT9 GALR2 GAMT GAP43 GAPDH GARIN5A GAS7 GATA2 GATA5 GBX2 GCHFR GCM1 GCNT2 GDAP1L1 GDF15 GDF3 GET4 GFPT1 GFPT2 GH1 GH2 GINS1 GINS2 GIPC2 GIPC3 GJA1 GJA5 GJB3 GJB4 GJB6 GJC3 GLB1L3 GLI1 GLI2 GLO1 GLOD4 GLP1R GLS2 GLT1D1 GLT8D2 GMDS GNAI1 GNG11 GNPDA1 GNPNAT1 GOT1 GP5 GPC3 GPC4 GPC6 GPM6B GPN2 GPR143 GPR158 GPR19 GPR3 GPR50 GPR87 GPRC5B GPRC6A GPSM1 GPX8 GRAMD2A GRAMD2B GRB7 GREM1 GRHL2 GRHL3 GRIA1 GRIA3 GRIK2 GRIK4 GRIK5 GRIN1 GRIN2D GRIP1 GRIPAP1 GRM4 GRPEL1 GRTP1 GSDMC GSG1 GSG1L GSTCD GSTO1 GSTT1 GSTT2 GULP1 H2AJ H2AX H3C14 H4C14 HAND1 HAND2 HAP1 HAS1 HAS3 HAVCR1 HBA1 HBA2 HBB HBM HCCS HCRTR2 HDAC1 HEBP1 HES1 HES2 HES3 HES5 HES6 HESX1 HEY2 HGF HHIP HHIPL1 HID1 HIP1 HJV HK1 HMGA1 HMGA2 HMGB3 HMGCS1 HMGN2 HMGN5 HMMR HMX1 HNF4A HNF4G HOMER1 HOOK1 HOXA10 HOXA11 HOXA13 HOXA9 HOXB13 HOXB2 HOXC11 HOXC13 HOXD4 HPCAL1 HPDL HPGD HPRT1 HR HRH3 HS3ST1 HS3ST5 HS6ST1 HS6ST2 HS6ST3 HSBP1L1 HSD11B2 HSP90B1 HSPA2 HSPA6 HSPB1 HSPB2 HSPB8 HSPG2 HTR1D HTR2B HTR2C HTR3A HTRA1 HTRA3 HUS1B IARS1 ICA1 ICMT ICOSLG ID1 ID3 IDH1 IDH3G IER2 IER3 IFFO2 IFITM1 IFITM2 IFITM3 IFITM5 IGDCC3 IGF2 IGF2BP2 IGF2BP3 IGFBP1 IGFBP3 IGSF11 IGSF9B IL11 IL13RA2 IL17D IL17RD IL1A IL20RA IL20RB IL23A IL34 IMPA2 INAVA INF2 INHBB INHBE INIP INSM1 INSRR IP6K3 IQGAP2 IRGC ISLR ISM2 ITGA7 ITGB5 ITLN2 ITPA JAG1 JAKMIP3 JARID2 JAZF1 JDP2 JPH1 JPH2 JPH3 JPT1 JUN KALRN KATNB1 KAZALD1 KCNA5 KCNC3 KCNF1 KCNH8 KCNJ13 KCNK1 KCNK12 KCNK15 KCNK17 KCNK3 KCNK4 KCNK5 KCNMB4 KCNN2 KCNQ2 KCNT1 KCNV1 KCP KCTD14 KDR KEAP1 KHDC1L KIAA1217 KIF18B KIF1A KIF26B KIF4A KIF4B KISS1 KISS1R KITLG KLF17 KLF5 KLHDC7A KLHDC8A KLHDC9 KLHL34 KLK10 KLK6 KNDC1 KNG1 KREMEN2 KRT15 KRT17 KRT18 KRT19 KRT23 KRT8 KRT80 KRTAP12-1 KRTAP5-1 L1CAM LAMB1 LAMB3 LAMC2 LARS1 LBX1 LDB2 LDHA LDHD LDLR LEFTY1 LEFTY2 LGI1 LGI3 LGR4 LHFPL1 LHFPL4 LHX3 LIF LIG3 LIMCH1 LIMD1 LIN28A LIN28B LIPH LKAAEAR1 LMNA LMNB1 LMO1 LMO3 LMX1A LOX LOXL4 LPAR1 LPAR4 LRATD2 LRFN5 LRIG3 LRP8 LRRC1 LRRC10 LRRC10B LRRC15 LRRC2 LRRC34 LRRC56 LRRIQ4 LRRN1 LRRN2 LRRN4 LRRTM3 LSM12 LSMEM2 LTBP1 LY6K LYAR LYPD1 LYVE1 MAB21L1 MACROD1 MAD2L1 MAD2L2 MAFA MAFK MAGI2 MAGOH MAGOHB MAK MAL2 MALL MAMDC2 MAML3 MANEAL MANF MAP1LC3C MAP2K6 MAPK13 MAPK8IP2 MARVELD3 MBD3L2 MBLAC1 MBNL3 MCAM MCEMP1 MCF2L MCHR1 MCUB MDH2 MDK ME1 MED22 MED30 MEDAG MEGF10 MEIS2 MEIS3 MELTF MERTK MEST MET METTL21A MFN2 MFRP MFSD2B MFSD6L MGP MGST1 MID1 MID1IP1 MID2 MKX MLF2 MLN MMD2 MMEL1 MMP1 MMP11 MMP14 MMP17 MMP23B MN1 MOB3B MOCOS MOG MOGAT3 MORN3 MOS MPP7 MPPED1 MPPED2 MPST MPZL2 MRC2 MRGPRF MRPL11 MRPL12 MRPL13 MRPL16 MRPL21 MRPL37 MRPL45 MRPL48 MRPL51 MRPL58 MRPS15 MRPS23 MRPS34 MRS2 MSLN MSX1 MT1A MT1E MT1F MT1G MT1H MT1M MT1X MT2A MT3 MTARC1 MTARC2 MTHFD1L MTMR12 MUC12 MUC4 MUC5B MXRA5 MXRA8 MYADML2 MYBBP1A MYBPHL MYC MYCT1 MYH7B MYL11 MYL4 MYL5 MYLK2 MYO1H MYOZ2 MYOZ3 MYPN N4BP3 NAA10 NACC2 NAMPT NANOGNB NANS NARS1 NAV2 NBPF4 NCAPD2 NCEH1 NCOR2 NDUFA9 NDUFAF7 NDUFB11 NDUFC2 NDUFS5 NDUFS6 NECAB2 NECTIN1 NECTIN2 NECTIN4 NEDD4L NEFL NEFM NES NFKBIL1 NGB NGFR NHLH2 NHSL2 NHSL3 NID1 NINJ2 NIT2 NKAIN1 NKX2-5 NKX2-8 NKX3-1 NKX3-2 NLGN1 NLRP10 NLRP2 NLRP7 NMB NMI NMNAT2 NMRK2 NMU NOAZFP NOB1 NOBOX NOCT NODAL NOG NOP14 NOP16 NOS1 NOS1AP NOTCH1 NOTUM NOX4 NPB NPNT NPPB NPPC NPR1 NPR2 NPSR1 NPTX1 NPTXR NPW NQO2 NR5A2 NRN1L NRSN1 NRXN3 NT5C NTN1 NTN4 NTS NTSR1 NTSR2 NUAK1 NUDC NUDT15 NUP205 NUP54 NUP62CL NXN NXNL2 NXPH3 OBSL1 OCIAD2 ODC1 OIT3 OLFML2B OLIG2 OLR1 OR1F1 OR51E1 OR51E2 ORC1 OSBPL10 OSBPL6 OTUD1 OVOL1 OVOL2 OXCT2 P3H3 PABPC1L2B PACSIN3 PADI1 PAEP PAH PAK1 PAK1IP1 PALM2AKAP2 PAMR1 PAPOLB PAPPA PAQR5 PARVA PARVB PAWR PAX3 PBDC1 PC PCDH10 PCDH11Y PCDH12 PCDH17 PCDH18 PCDH19 PCDH8 PCDHA1 PCDHA13 PCDHAC2 PCDHB5 PCDHB6 PCDHGC3 PCDHGC4 PCDHGC5 PCNP PCSK1 PCSK5 PCSK6 PCYT1B PDE1B PDE6G PDE9A PDGFA PDHA1 PDIA4 PDIA6 PDK3 PDZD4 PEBP4 PEMT PERP PFKP PFN2 PGAM1 PGAP4 PGAP6 PGBD5 PGK1 PGLYRP1 PGM1 PGM2L1 PGRMC1 PHACTR1 PHB1 PHF21B PHGDH PHLDA1 PHLDA2 PHLPP1 PHOSPHO1 PI15 PIMREG PIPOX PITPNC1 PITPNM2 PIWIL3 PJA1 PKP1 PKP3 PLA2G10 PLA2G12B PLAAT3 PLAC8L1 PLAT PLCB4 PLCH1 PLCXD1 PLD2 PLD5 PLEK2 PLEKHG6 PLIN2 PLK1 PLK2 PLK3 PLK5 PLLP PLPP2 PLPP3 PLS1 PLS3 PLXNB3 PLXND1 PNCK PNMA6A PNPLA5 PNPO PODNL1 PODXL POF1B POLR2G POLR2H POLR3G POLR3K POMC POU2F3 POU3F1 POU4F3 PPARGC1A PPFIA4 PPIA PPIH PPL PPP1CC PPP1R14A PPP1R14B PPP1R17 PPP1R1A PPP1R1B PPP1R2C PPP1R3F PPT2 PRAC1 PRAG1 PRAMEF1 PRAMEF11 PRAMEF12 PRAMEF18 PRAMEF2 PRAMEF20 PRAMEF4 PRAMEF6 PRAMEF8 PRAP1 PRB3 PRDM14 PRDM5 PRDX1 PRDX2 PRDX6 PRELID2 PREX2 PRICKLE1 PRKACG PRKAR1B PRMT8 PRND PROC PROCR PROKR1 PROSER1 PRPS1 PRR13 PRR35 PRRX2 PRSS22 PRSS35 PRSS8 PSAT1 PSMA5 PSMA7 PSMB2 PSMB3 PSMB6 PSMD10 PSMD11 PSMG3 PSRC1 PTCH1 PTCH2 PTCHD4 PTDSS2 PTF1A PTH1R PTP4A1 PTPRB PTPRD PTPRH PTPRK PTPRN PTPRR PTPRZ1 PTX3 PUSL1 PYCR1 PYGB QRICH2 RAB19 RAB34 RAD51AP1 RADIL RADX RAET1G RALYL RAP2C RASGRF2 RASIP1 RASL11A RASL11B RASSF10 RASSF8 RAX RBBP7 RBM22 RBM28 RBM7 RBP1 RBP4 RBP7 RBPMS2 RCC1 RCN1 RCN3 REN RENBP REPS2 REXO2 RFLNB RFNG RGCC RGL3 RGN RGS4 RHBDF1 RHBDL2 RHBDL3 RHOB RHOD RHOF RIMBP2 RIMS2 RIN1 RIPOR3 RIPPLY3 RMND5B RNASE2 RNASEH2B RND2 RNF128 RNF133 RNF148 RNF157 RNF20 RNF217 ROBO3 ROBO4 ROR1 RPH3AL RPIA RPL24 RPL26L1 RPL36A RPS6KA4 RPUSD1 RRAD RRAS2 RRM2 RSPO4 RTKN RTL8A RTL8B RTP1 RUNX1T1 RYR3 S100A11 S100A16 S100A2 S100A3 S100P SACK1B SACK1C SACK1E SACK1G SACK1H SALL3 SAPCD2 SAT2 SBK2 SBSPON SCARA5 SCARF2 SCCPDH SCG2 SCG3 SCHIP1 SCML1 SCN1B SCN5A SCNN1A SCNN1B SCNN1G SDK1 SDS SEC14L4 SEC14L5 SEMA3B SEMA3E SEMA4B SEMA6A SEPHS1 SEPHS2 SERBP1 SERINC5 SERPINB5 SERPINB6 SERPINB9 SERPINE1 SERPINF1 SERPINH1 SEZ6 SEZ6L SFN SFTPD SFXN1 SGSM1 SH2D4A SH3GL1 SH3RF1 SH3RF2 SHBG SHC1 SHC2 SHC3 SHCBP1L SHISA2 SHISA4 SHISA5 SHISAL1 SHMT2 SHOX SHPK SHROOM3 SIM2 SIMC1 SINHCAF SKA3 SLAMF9 SLC10A2 SLC10A4 SLC11A1 SLC12A1 SLC12A2 SLC13A3 SLC13A5 SLC15A1 SLC16A1 SLC16A14 SLC16A3 SLC16A5 SLC18B1 SLC19A3 SLC20A2 SLC22A2 SLC22A23 SLC25A18 SLC25A4 SLC25A5 SLC27A6 SLC29A2 SLC2A1 SLC2A3 SLC30A2 SLC32A1 SLC33A2 SLC35A3 SLC35B1 SLC35F1 SLC35F6 SLC35G2 SLC39A1 SLC39A4 SLC44A3 SLC44A5 SLC45A1 SLC4A7 SLC52A3 SLC5A5 SLC6A19 SLC6A3 SLC6A8 SLC6A9 SLC75A1 SLC7A1 SLC7A11 SLC7A2 SLC7A3 SLC9A1 SLC9A2 SLC9A7 SLCO4A1 SLIRP SLX1B SLX9 SMAD6 SMAD7 SMARCA1 SMIM10 SMIM43 SMPDL3B SMS SMTNL2 SNCAIP SNCG SNED1 SNRPA1 SNTG2 SNX15 SNX7 SORL1 SOWAHB SOX10 SOX11 SOX18 SOX2 SOX21 SOX3 SOX9 SP5 SP8 SPARC SPATA18 SPATA24 SPATA6L SPHK1 SPMAP2 SPOCK3 SPON1 SPP1 SPRED2 SPRY2 SPRY4 SRMS SRP68 SRPK3 SRPX SRRM3 SRY SSH3 SSTR1 SSTR2 ST14 ST3GAL6 ST6GAL2 ST8SIA2 ST8SIA3 STAC STAR STARD13 STC1 STC2 STIP1 STK26 STKLD1 STMN2 STOML2 STON1 STT3A STYK1 SUCLG1 SULF1 SUSD2 SV2A SV2C SVOPL SYN1 SYNPR SYP SYPL2 SYT1 SYT12 SYT13 SZRD1 TAC1 TACO1 TACSTD2 TAF7L TAFA2 TAGLN2 TALDO1 TAX1BP3 TBC1D16 TBC1D23 TBC1D8B TBCA TBX15 TBX2 TBX20 TCEA1 TCEAL2 TCEAL3 TCEAL5 TCEAL6 TCF7L1 TCF7L2 TEAD4 TEKT2 TEKT3 TERF1 TERT TES TESMIN TEX19 TEX35 TFAP2B TFE3 TFPI TFPI2 TFR2 TGIF1 TGS1 THBS1 THBS4 TIE1 TIMCC TIMP4 TJP2 TK1 TKT TLCD1 TLCD3A TLCD3B TLX1 TM4SF19 TMA16 TMEFF1 TMEM121 TMEM125 TMEM151A TMEM154 TMEM158 TMEM179 TMEM184A TMEM220 TMEM229A TMEM229B TMEM235 TMEM255B TMEM31 TMEM35A TMEM38A TMEM45A TMEM47 TMEM52 TMEM52B TMEM54 TMEM59L TMEM8B TMEM92 TMEM98 TMPRSS2 TMPRSS4 TMPRSS9 TMSB15B TMSB4Y TMT1B TNFAIP6 TNFRSF10B TNFRSF10C TNFRSF12A TNFRSF1A TNFRSF8 TNFSF9 TNK1 TNNC2 TNR TOP1MT TOX3 TP53I3 TPD52L1 TPI1 TPPP3 TPRX1 TPSAB1 TPSB2 TPST2 TREM1 TREML1 TRHDE TRIM16 TRIM26 TRIM43 TRIM49 TRIM51 TRIM60 TRIM74 TRIML2 TRIP6 TRPM2 TSGA10IP TSLIG1 TSLP TSPAN12 TST TTC23L TTC4 TTLL11 TUBA8 TUBB2A TUBB4A TUBE1 TWIST2 TXNDC2 TYMS UAP1L1 UBASH3B UBE2C UCN2 UCP1 UGP2 UHRF1 ULBP1 ULBP2 UMPS UNC13A UNC5A UNC5B UNC5D UNC93A UPP1 UQCRH UQCRHL UROC1 USP27X USP29 USP43 USP44 USP53 VASH2 VAT1 VAT1L VCAN VDAC1 VDAC2 VEPH1 VGF VIT VLDLR VPS25 VSNL1 VSX1 VTN VWA2 WBP11 WFDC1 WFDC2 WLS WNT16 WNT3A WNT5B WNT6 WRAP53 WSCD1 WSCD2 WWTR1 XIRP2 XKR5 XKR7 XPNPEP1 YARS1 YBX2 YIPF4 YIPF6 ZAR1 ZBTB12 ZC4H2 ZCCHC12 ZCCHC9 ZDBF2 ZDHHC22 ZDHHC4 ZFAND1 ZFP36L1 ZFP57 ZIC2 ZIC3 ZIC5 ZMPSTE24 ZNF157 ZNF208 ZNF326 ZNF395 ZNF398 ZNF445 ZNF462 ZNF541 ZNF589 ZNF600 ZNF620 ZNF674 ZNF679 ZNF696 ZNF747 ZNF878 ZNF90 ZSCAN10 ZSCAN2 ZSCAN4 ZSWIM3 ZW10 ZYG11A

Column: NIHMS977848-supplement-6.xlsx-Pure_Seminomas_to_PureEmbryonal-Unnamed_710
Caption: we defined a ranked series of miRNAs that distinguish seminoma, EC, and other NSGCTs (**Table S5**)
Genes (1935): A4GALT AADAC AARS1 AASS ABCC6 ABCG2 ABHD17B ABHD17C ABTB2 ACBD7 ACHE ACKR3 ACP3 ACR ACSBG2 ACSL6 ACSS3 ACTA1 ACTN4 ACTRT3 ACVR1C ADAD2 ADAMTS16 ADAMTS4 ADAMTS5 ADAMTS9 ADAMTSL1 ADAMTSL2 ADCK2 ADCY5 ADGRA1 ADGRA2 ADGRG2 ADGRG3 ADGRG6 ADGRL2 ADGRL4 ADM2 ADORA1 ADORA2B ADRA1D AFMID AGMAT AGO2 AGO4 AGRN AGT AHCYL1 AIRE AJAP1 AK2 AK4 AKIRIN1 AKNAD1 ALDH1A2 ALDH1B1 ALDH1L1 ALDH3A1 ALDH3A2 ALDOA ALG11 ALOXE3 AMER3 AMMECR1 AMN ANGPT2 ANGPTL2 ANK1 ANK2 ANKRD1 ANKRD35 ANO5 ANTXR1 ANXA1 ANXA8L1 AP1S1 AP2B1 APCDD1L APIP APLN APLNR APOA1 APOA2 APOB APOBEC3D APOBEC3F APOBEC3G AQP10 ARAP3 ARC ARFGEF3 ARFIP1 ARGFX ARHGAP23 ARHGAP8 ARHGDIG ARHGEF16 ARID3B ARL4A ARL4D ARL6IP4 ARL6IP6 ARMC2 ARMCX1 ARRB1 ARRDC3 ARSL ARX AS3MT ASB9 ASL ASNS ASPG ASPHD1 ASS1 ASTN2 ATAD3A ATAD3B ATF1 ATF3 ATG10 ATG4A ATG9B ATOH1 ATP12A ATP1A3 ATP1B2 ATP5MC1 ATP5PD ATP8B1 ATPAF2 ATXN7L1 AURKB B3GAT1 B3GNT5 B3GNT7 B4GALNT2 B9D1 BARHL2 BASP1 BBC3 BCAR1 BCAT1 BCHE BCL11A BCL9L BDKRB2 BDNF BEST4 BEX1 BEX3 BEX5 BFSP2 BGN BHLHE23 BHMT2 BICDL2 BIK BMP2 BMP7 BMPER BMPR1A BNIP3 BRSK2 BTF3 BTNL8 BZW2 C10orf90 C10orf95 C11orf52 C11orf87 C12orf57 C17orf75 C1D C1QL2 C1QTNF12 C1orf21 C1orf210 C1orf226 C6orf132 C6orf141 C7orf57 C9orf85 CA4 CA7 CACHD1 CACNA1F CACNA1H CACNA2D1 CACNG4 CACNG8 CADM1 CADPS CADPS2 CALB1 CALB2 CALCB CALCR CALML5 CALR3 CAMK2N2 CAMKV CAP2 CARD11 CASP6 CASQ1 CATSPERZ CAV1 CAV2 CAVIN3 CAVIN4 CBR3 CBS CCBE1 CCDC116 CCDC134 CCDC141 CCDC160 CCDC17 CCDC172 CCDC22 CCDC28B CCDC60 CCDC68 CCDC80 CCDC81 CCK CCKBR CCL26 CCL28 CCL7 CCN1 CCN2 CCNA1 CCNA2 CCNC CCND1 CCND3 CCNE1 CCNG1 CCNP CD151 CD200 CD24 CD248 CD300LB CD320 CD36 CD70 CD9 CD93 CDA CDC20 CDC42EP5 CDC50B CDC6 CDH1 CDH13 CDH15 CDH26 CDH6 CDHR1 CDIP1 CDK1 CDK14 CDK16 CDK6 CDKL4 CDKN1A CDKN1C CEACAM20 CEL CELF4 CELSR2 CEMIP CEMIP2 CERS4 CETN3 CFAP100 CFAP45 CFAP74 CFAP95 CGN CGNL1 CHAC1 CHAC2 CHADL CHCHD3 CHCHD7 CHD5 CHMP4C CHP2 CHPF CHRM4 CHRM5 CHRNA9 CHRNB3 CHRNE CHST12 CHST13 CHST3 CHST4 CHST7 CHST8 CHST9 CHSY3 CIDEC CIMIP2C CITED4 CKB CKS1B CLC CLCN1 CLCN4 CLCNKB CLDN1 CLDN14 CLDN23 CLDN3 CLDN4 CLDN6 CLDN7 CLDN9 CLEC14A CLEC4G CLGN CLIC1 CLMP CLRN1 CLTB CLU CMBL CMKLR2 CNMD CNN3 CNNM4 CNR2 CNTNAP2 COL10A1 COL12A1 COL15A1 COL16A1 COL18A1 COL1A1 COL1A2 COL21A1 COL25A1 COL26A1 COL28A1 COL3A1 COL5A2 COL6A1 COL6A2 COL7A1 COL9A1 COL9A3 COLEC10 COMMD7 COMTD1 COPZ2 COQ3 CORO2A COX7A1 COX7B COXFA4 CPLX2 CPNE7 CPO CPSF4 CR1L CRABP2 CRB3 CREB3L1 CREB5 CRIPTO CRIPTO3 CRISPLD1 CRMP1 CRYAB CRYBA4 CRYBB1 CRYBB3 CRYBG2 CRYGB CRYGD CRYGN CSDC2 CSH1 CSH2 CSKMT CSRP1 CSRP2 CST1 CTDSPL CTH CTHRC1 CTNNA1 CTNNAL1 CTPS2 CTSE CTSF CTTN CTTNBP2 CUL4B CXADR CXCL8 CXCR1 CYC1 CYGB CYP11A1 CYP24A1 CYP2B6 CYREN CYSRT1 CYTL1 DAB1 DACH1 DACT1 DBNDD1 DCLK1 DCPH1 DCTPP1 DDAH1 DDC DDIT3 DDX10 DDX18 DEK DENND2A DEPDC1 DEPTOR DES DFFA DFFB DGKI DGKK DIAPH3 DIO3 DIRAS3 DISP3 DLAT DLEU7 DLG2 DLGAP2 DLK1 DLL3 DLL4 DLX2 DLX3 DMBX1 DMKN DMRT3 DMRTA1 DMRTB1 DMTN DNAAF11 DNAAF19 DNAH14 DNAJB6 DNAJC12 DNAJC15 DNAJC19 DNASE1L2 DND1 DNMT3A DNMT3B DNMT3L DNTT DOK4 DPPA2 DPPA3 DPPA4 DPYSL3 DPYSL4 DRAXIN DRC8 DRD2 DRD5 DSC3 DSCAML1 DTD1 DTNA DUS1L DUSP15 DUSP26 DUSP4 DUSP5 DUSP8 DUSP9 DUXA DYDC2 DYNC1I1 DYNLT4 DYSF EBF3 ECEL1 ECSCR EDARADD EDN3 EEF1A2 EFCAB10 EFCC1 EFEMP2 EFHD1 EFNA5 EFNB1 EFNB2 EFS EGFL6 EGR4 EHMT2 EIF2B2 EIF5A EIF5AL1 ELF3 ELFN1 ELN ELOVL1 EMC8 EMC9 EMID1 EMP1 EN1 EN2 ENDOU ENO1 ENSA ENTREP1 EPB41L1 EPHA1 EPHA2 EPHA8 EPHB1 EPHX3 EPHX4 EPN3 EPO EPPK1 EPS8 EPS8L2 ERN2 ERRFI1 ESM1 ESPN ESRRB ETV4 EVA1A EVPL EVPLL EXOC3L1 EXT1 EZR F11 F11R F12 F2 F2RL1 F2RL3 F3 F7 FABP4 FABP5 FADS3 FADS6 FAM107A FAM131B FAM149A FAM151A FAM163A FAM163B FAM228A FAM229B FAM3B FAM50A FAM9C FAP FASN FBXL13 FBXL14 FBXO25 FCGBP FCN3 FDPS FDXR FERMT1 FEV FGF1 FGF12 FGF17 FGF19 FGF2 FGF23 FGF4 FGF8 FGFR1 FGFR4 FGL1 FHL1 FIBCD1 FIBIN FIGN FKBP4 FLNC FLRT2 FLVCR1 FMO5 FN1 FNDC11 FOS FOSL1 FOXB1 FOXB2 FOXC2 FOXD1 FOXD3 FOXE1 FOXF2 FOXH1 FOXI2 FOXJ1 FOXM1 FOXO4 FOXP4 FRAT2 FRMPD4 FSCN1 FST FXN FXYD4 FXYD5 FXYD7 FZD5 FZD7 FZD9 G3BP2 G6PC2 G6PC3 GAB4 GABARAPL1 GABRB3 GABRD GABRP GAD2 GADD45A GADD45B GAL GAL3ST4 GALE GALNT18 GALNT3 GALNT5 GALNT7 GALNT9 GALR2 GAMT GAP43 GAPDH GARIN5A GAS7 GATA2 GATA5 GBX2 GCHFR GCM1 GCNT2 GDAP1L1 GDF15 GDF3 GET4 GFPT1 GFPT2 GH1 GH2 GINS1 GINS2 GIPC2 GIPC3 GJA1 GJA5 GJB3 GJB4 GJB6 GJC3 GLB1L3 GLI1 GLI2 GLO1 GLOD4 GLP1R GLS2 GLT1D1 GLT8D2 GMDS GNAI1 GNG11 GNPDA1 GNPNAT1 GOT1 GP5 GPC3 GPC4 GPC6 GPM6B GPN2 GPR143 GPR158 GPR19 GPR3 GPR50 GPR87 GPRC5B GPRC6A GPSM1 GPX8 GRAMD2A GRAMD2B GRB7 GREM1 GRHL2 GRHL3 GRIA1 GRIA3 GRIK2 GRIK4 GRIK5 GRIN1 GRIN2D GRIP1 GRIPAP1 GRM4 GRPEL1 GRTP1 GSDMC GSG1 GSG1L GSTCD GSTO1 GSTT1 GSTT2 GULP1 H2AJ H2AX H3C14 H4C14 HAND1 HAND2 HAP1 HAS1 HAS3 HAVCR1 HBA1 HBA2 HBB HBM HCCS HCRTR2 HDAC1 HEBP1 HES1 HES2 HES3 HES5 HES6 HESX1 HEY2 HGF HHIP HHIPL1 HID1 HIP1 HJV HK1 HMGA1 HMGA2 HMGB3 HMGCS1 HMGN2 HMGN5 HMMR HMX1 HNF4A HNF4G HOMER1 HOOK1 HOXA10 HOXA11 HOXA13 HOXA9 HOXB13 HOXB2 HOXC11 HOXC13 HOXD4 HPCAL1 HPDL HPGD HPRT1 HR HRH3 HS3ST1 HS3ST5 HS6ST1 HS6ST2 HS6ST3 HSBP1L1 HSD11B2 HSP90B1 HSPA2 HSPA6 HSPB1 HSPB2 HSPB8 HSPG2 HTR1D HTR2B HTR2C HTR3A HTRA1 HTRA3 HUS1B IARS1 ICA1 ICMT ICOSLG ID1 ID3 IDH1 IDH3G IER2 IER3 IFFO2 IFITM1 IFITM2 IFITM3 IFITM5 IGDCC3 IGF2 IGF2BP2 IGF2BP3 IGFBP1 IGFBP3 IGSF11 IGSF9B IL11 IL13RA2 IL17D IL17RD IL1A IL20RA IL20RB IL23A IL34 IMPA2 INAVA INF2 INHBB INHBE INIP INSM1 INSRR IP6K3 IQGAP2 IRGC ISLR ISM2 ITGA7 ITGB5 ITLN2 ITPA JAG1 JAKMIP3 JARID2 JAZF1 JDP2 JPH1 JPH2 JPH3 JPT1 JUN KALRN KATNB1 KAZALD1 KCNA5 KCNC3 KCNF1 KCNH8 KCNJ13 KCNK1 KCNK12 KCNK15 KCNK17 KCNK3 KCNK4 KCNK5 KCNMB4 KCNN2 KCNQ2 KCNT1 KCNV1 KCP KCTD14 KDR KEAP1 KHDC1L KIAA1217 KIF18B KIF1A KIF26B KIF4A KIF4B KISS1 KISS1R KITLG KLF17 KLF5 KLHDC7A KLHDC8A KLHDC9 KLHL34 KLK10 KLK6 KNDC1 KNG1 KREMEN2 KRT15 KRT17 KRT18 KRT19 KRT23 KRT8 KRT80 KRTAP12-1 KRTAP5-1 L1CAM LAMB1 LAMB3 LAMC2 LARS1 LBX1 LDB2 LDHA LDHD LDLR LEFTY1 LEFTY2 LGI1 LGI3 LGR4 LHFPL1 LHFPL4 LHX3 LIF LIG3 LIMCH1 LIMD1 LIN28A LIN28B LIPH LKAAEAR1 LMNA LMNB1 LMO1 LMO3 LMX1A LOX LOXL4 LPAR1 LPAR4 LRATD2 LRFN5 LRIG3 LRP8 LRRC1 LRRC10 LRRC10B LRRC15 LRRC2 LRRC34 LRRC56 LRRIQ4 LRRN1 LRRN2 LRRN4 LRRTM3 LSM12 LSMEM2 LTBP1 LY6K LYAR LYPD1 LYVE1 MAB21L1 MACROD1 MAD2L1 MAD2L2 MAFA MAFK MAGI2 MAGOH MAGOHB MAK MAL2 MALL MAMDC2 MAML3 MANEAL MANF MAP1LC3C MAP2K6 MAPK13 MAPK8IP2 MARVELD3 MBD3L2 MBLAC1 MBNL3 MCAM MCEMP1 MCF2L MCHR1 MCUB MDH2 MDK ME1 MED22 MED30 MEDAG MEGF10 MEIS2 MEIS3 MELTF MERTK MEST MET METTL21A MFN2 MFRP MFSD2B MFSD6L MGP MGST1 MID1 MID1IP1 MID2 MKX MLF2 MLN MMD2 MMEL1 MMP1 MMP11 MMP14 MMP17 MMP23B MN1 MOB3B MOCOS MOG MOGAT3 MORN3 MOS MPP7 MPPED1 MPPED2 MPST MPZL2 MRC2 MRGPRF MRPL11 MRPL12 MRPL13 MRPL16 MRPL21 MRPL37 MRPL45 MRPL48 MRPL51 MRPL58 MRPS15 MRPS23 MRPS34 MRS2 MSLN MSX1 MT1A MT1E MT1F MT1G MT1H MT1M MT1X MT2A MT3 MTARC1 MTARC2 MTHFD1L MTMR12 MUC12 MUC4 MUC5B MXRA5 MXRA8 MYADML2 MYBBP1A MYBPHL MYC MYCT1 MYH7B MYL11 MYL4 MYL5 MYLK2 MYO1H MYOZ2 MYOZ3 MYPN N4BP3 NAA10 NACC2 NAMPT NANOGNB NANS NARS1 NAV2 NBPF4 NCAPD2 NCEH1 NCOR2 NDUFA9 NDUFAF7 NDUFB11 NDUFC2 NDUFS5 NDUFS6 NECAB2 NECTIN1 NECTIN2 NECTIN4 NEDD4L NEFL NEFM NES NFKBIL1 NGB NGFR NHLH2 NHSL2 NHSL3 NID1 NINJ2 NIT2 NKAIN1 NKX2-5 NKX2-8 NKX3-1 NKX3-2 NLGN1 NLRP10 NLRP2 NLRP7 NMB NMI NMNAT2 NMRK2 NMU NOAZFP NOB1 NOBOX NOCT NODAL NOG NOP14 NOP16 NOS1 NOS1AP NOTCH1 NOTUM NOX4 NPB NPNT NPPB NPPC NPR1 NPR2 NPSR1 NPTX1 NPTXR NPW NQO2 NR5A2 NRN1L NRSN1 NRXN3 NT5C NTN1 NTN4 NTS NTSR1 NTSR2 NUAK1 NUDC NUDT15 NUP205 NUP54 NUP62CL NXN NXNL2 NXPH3 OBSL1 OCIAD2 ODC1 OIT3 OLFML2B OLIG2 OLR1 OR1F1 OR51E1 OR51E2 ORC1 OSBPL10 OSBPL6 OTUD1 OVOL1 OVOL2 OXCT2 P3H3 PABPC1L2B PACSIN3 PADI1 PAEP PAH PAK1 PAK1IP1 PALM2AKAP2 PAMR1 PAPOLB PAPPA PAQR5 PARVA PARVB PAWR PAX3 PBDC1 PC PCDH10 PCDH11Y PCDH12 PCDH17 PCDH18 PCDH19 PCDH8 PCDHA1 PCDHA13 PCDHAC2 PCDHB5 PCDHB6 PCDHGC3 PCDHGC4 PCDHGC5 PCNP PCSK1 PCSK5 PCSK6 PCYT1B PDE1B PDE6G PDE9A PDGFA PDHA1 PDIA4 PDIA6 PDK3 PDZD4 PEBP4 PEMT PERP PFKP PFN2 PGAM1 PGAP4 PGAP6 PGBD5 PGK1 PGLYRP1 PGM1 PGM2L1 PGRMC1 PHACTR1 PHB1 PHF21B PHGDH PHLDA1 PHLDA2 PHLPP1 PHOSPHO1 PI15 PIMREG PIPOX PITPNC1 PITPNM2 PIWIL3 PJA1 PKP1 PKP3 PLA2G10 PLA2G12B PLAAT3 PLAC8L1 PLAT PLCB4 PLCH1 PLCXD1 PLD2 PLD5 PLEK2 PLEKHG6 PLIN2 PLK1 PLK2 PLK3 PLK5 PLLP PLPP2 PLPP3 PLS1 PLS3 PLXNB3 PLXND1 PNCK PNMA6A PNPLA5 PNPO PODNL1 PODXL POF1B POLR2G POLR2H POLR3G POLR3K POMC POU2F3 POU3F1 POU4F3 PPARGC1A PPFIA4 PPIA PPIH PPL PPP1CC PPP1R14A PPP1R14B PPP1R17 PPP1R1A PPP1R1B PPP1R2C PPP1R3F PPT2 PRAC1 PRAG1 PRAMEF1 PRAMEF11 PRAMEF12 PRAMEF18 PRAMEF2 PRAMEF20 PRAMEF4 PRAMEF6 PRAMEF8 PRAP1 PRB3 PRDM14 PRDM5 PRDX1 PRDX2 PRDX6 PRELID2 PREX2 PRICKLE1 PRKACG PRKAR1B PRMT8 PRND PROC PROCR PROKR1 PROSER1 PRPS1 PRR13 PRR35 PRRX2 PRSS22 PRSS35 PRSS8 PSAT1 PSMA5 PSMA7 PSMB2 PSMB3 PSMB6 PSMD10 PSMD11 PSMG3 PSRC1 PTCH1 PTCH2 PTCHD4 PTDSS2 PTF1A PTH1R PTP4A1 PTPRB PTPRD PTPRH PTPRK PTPRN PTPRR PTPRZ1 PTX3 PUSL1 PYCR1 PYGB QRICH2 RAB19 RAB34 RAD51AP1 RADIL RADX RAET1G RALYL RAP2C RASGRF2 RASIP1 RASL11A RASL11B RASSF10 RASSF8 RAX RBBP7 RBM22 RBM28 RBM7 RBP1 RBP4 RBP7 RBPMS2 RCC1 RCN1 RCN3 REN RENBP REPS2 REXO2 RFLNB RFNG RGCC RGL3 RGN RGS4 RHBDF1 RHBDL2 RHBDL3 RHOB RHOD RHOF RIMBP2 RIMS2 RIN1 RIPOR3 RIPPLY3 RMND5B RNASE2 RNASEH2B RND2 RNF128 RNF133 RNF148 RNF157 RNF20 RNF217 ROBO3 ROBO4 ROR1 RPH3AL RPIA RPL24 RPL26L1 RPL36A RPS6KA4 RPUSD1 RRAD RRAS2 RRM2 RSPO4 RTKN RTL8A RTL8B RTP1 RUNX1T1 RYR3 S100A11 S100A16 S100A2 S100A3 S100P SACK1B SACK1C SACK1E SACK1G SACK1H SALL3 SAPCD2 SAT2 SBK2 SBSPON SCARA5 SCARF2 SCCPDH SCG2 SCG3 SCHIP1 SCML1 SCN1B SCN5A SCNN1A SCNN1B SCNN1G SDK1 SDS SEC14L4 SEC14L5 SEMA3B SEMA3E SEMA4B SEMA6A SEPHS1 SEPHS2 SERBP1 SERINC5 SERPINB5 SERPINB6 SERPINB9 SERPINE1 SERPINF1 SERPINH1 SEZ6 SEZ6L SFN SFTPD SFXN1 SGSM1 SH2D4A SH3GL1 SH3RF1 SH3RF2 SHBG SHC1 SHC2 SHC3 SHCBP1L SHISA2 SHISA4 SHISA5 SHISAL1 SHMT2 SHOX SHPK SHROOM3 SIM2 SIMC1 SINHCAF SKA3 SLAMF9 SLC10A2 SLC10A4 SLC11A1 SLC12A1 SLC12A2 SLC13A3 SLC13A5 SLC15A1 SLC16A1 SLC16A14 SLC16A3 SLC16A5 SLC18B1 SLC19A3 SLC20A2 SLC22A2 SLC22A23 SLC25A18 SLC25A4 SLC25A5 SLC27A6 SLC29A2 SLC2A1 SLC2A3 SLC30A2 SLC32A1 SLC33A2 SLC35A3 SLC35B1 SLC35F1 SLC35F6 SLC35G2 SLC39A1 SLC39A4 SLC44A3 SLC44A5 SLC45A1 SLC4A7 SLC52A3 SLC5A5 SLC6A19 SLC6A3 SLC6A8 SLC6A9 SLC75A1 SLC7A1 SLC7A11 SLC7A2 SLC7A3 SLC9A1 SLC9A2 SLC9A7 SLCO4A1 SLIRP SLX1B SLX9 SMAD6 SMAD7 SMARCA1 SMIM10 SMIM43 SMPDL3B SMS SMTNL2 SNCAIP SNCG SNED1 SNRPA1 SNTG2 SNX15 SNX7 SORL1 SOWAHB SOX10 SOX11 SOX18 SOX2 SOX21 SOX3 SOX9 SP5 SP8 SPARC SPATA18 SPATA24 SPATA6L SPHK1 SPMAP2 SPOCK3 SPON1 SPP1 SPRED2 SPRY2 SPRY4 SRMS SRP68 SRPK3 SRPX SRRM3 SRY SSH3 SSTR1 SSTR2 ST14 ST3GAL6 ST6GAL2 ST8SIA2 ST8SIA3 STAC STAR STARD13 STC1 STC2 STIP1 STK26 STKLD1 STMN2 STOML2 STON1 STT3A STYK1 SUCLG1 SULF1 SUSD2 SV2A SV2C SVOPL SYN1 SYNPR SYP SYPL2 SYT1 SYT12 SYT13 SZRD1 TAC1 TACO1 TACSTD2 TAF7L TAFA2 TAGLN2 TALDO1 TAX1BP3 TBC1D16 TBC1D23 TBC1D8B TBCA TBX15 TBX2 TBX20 TBXT TCEA1 TCEAL2 TCEAL3 TCEAL5 TCEAL6 TCF7L1 TCF7L2 TEAD4 TEKT2 TEKT3 TERF1 TERT TES TESMIN TEX19 TEX35 TFAP2B TFE3 TFPI TFPI2 TFR2 TGIF1 TGS1 THBS1 THBS4 TIE1 TIMCC TIMP4 TJP2 TK1 TKT TLCD1 TLCD3A TLCD3B TLX1 TM4SF19 TMA16 TMEFF1 TMEM121 TMEM125 TMEM151A TMEM154 TMEM158 TMEM179 TMEM184A TMEM220 TMEM229A TMEM229B TMEM235 TMEM255B TMEM31 TMEM35A TMEM38A TMEM45A TMEM47 TMEM52 TMEM52B TMEM54 TMEM59L TMEM8B TMEM92 TMEM98 TMPRSS2 TMPRSS4 TMPRSS9 TMSB15B TMSB4Y TMT1B TNFAIP6 TNFRSF10B TNFRSF10C TNFRSF12A TNFRSF1A TNFRSF8 TNFSF9 TNK1 TNNC2 TNR TOP1MT TOX3 TP53I3 TPD52L1 TPI1 TPPP3 TPRX1 TPSAB1 TPSB2 TPST2 TREM1 TREML1 TRHDE TRIM16 TRIM26 TRIM43 TRIM49 TRIM51 TRIM60 TRIM74 TRIML2 TRIP6 TRPM2 TSGA10IP TSLIG1 TSLP TSPAN12 TST TTC23L TTC4 TTLL11 TUBA8 TUBB2A TUBB4A TUBE1 TWIST2 TXNDC2 TYMS UAP1L1 UBASH3B UBE2C UCN2 UCP1 UGP2 UHRF1 ULBP1 ULBP2 UMPS UNC13A UNC5A UNC5B UNC5D UNC93A UPP1 UQCRH UQCRHL UROC1 USP27X USP29 USP43 USP44 USP53 VASH2 VAT1 VAT1L VCAN VDAC1 VDAC2 VEPH1 VGF VIT VLDLR VPS25 VSNL1 VSX1 VTN VWA2 WBP11 WFDC1 WFDC2 WLS WNT16 WNT3A WNT5B WNT6 WRAP53 WSCD1 WSCD2 WWTR1 XIRP2 XKR5 XKR7 XPNPEP1 YARS1 YBX2 YIPF4 YIPF6 ZAR1 ZBTB12 ZC4H2 ZCCHC12 ZCCHC9 ZDBF2 ZDHHC22 ZDHHC4 ZFAND1 ZFP36L1 ZFP57 ZIC2 ZIC3 ZIC5 ZMPSTE24 ZNF157 ZNF208 ZNF326 ZNF395 ZNF398 ZNF445 ZNF462 ZNF541 ZNF589 ZNF600 ZNF620 ZNF674 ZNF679 ZNF696 ZNF747 ZNF878 ZNF90 ZSCAN10 ZSCAN2 ZSCAN4 ZSWIM3 ZW10 ZYG11A
